Source: Rummagene, which extracts columns of genes from supplementary tables. Genes are given as human symbols even where the study used another organism, and not in the table's order.

Genes (5): MAPT, APP, IMPA1, SOD1, PTEN
Column: v1.xml-Table_2-Gene; v1.xml-Table_3-Unnamed_0

Paper: PMC3040978
